Source: Rummagene, which extracts columns of genes from supplementary tables. Genes are given as human symbols even where the study used another organism, and not in the table's order.

Genes (9): ABCA3 ABCG1 BTK CSF2RB GATA2 IRF8 SFTPC SLC7A7 STAT2
Column: v2.xml-Table_2-Function

Paper: PMC13686622
